Paper: PMC8484304 (part 1 of 2)
Source: Rummagene, which extracts columns of genes from supplementary tables. Genes are given as human symbols even where the study used another organism, and not in the table's order.

Column: DataSheet2.XLSX-target_genes_for_lncRNAs-X
Caption: Click here for additional data file
Genes (1374): A3GALT2, AARD, ABCA13, ABCA9, ABCB5, ABHD11, ABHD18, ABHD2, ABL2, ACADSB, ACBD7, ACER3, ACKR2, ACOT13, ACOT9, ACOX1, ACSL6, ACSM2B, ACSM5, ACTMAP, ACTR10, ADA2, ADAMTS17, ADAMTS4, ADAT1, ADCY2, ADORA2B, AFAP1L1, AFG2A, AFMID, AGO4, AHR, AICDA, AIFM2, AK3, AKAP5, AKIP1, AKR1B10, ALDH1B1, ALDH1L2, ALDH2, ALDH5A1, ALDH6A1, ALG1, ALPG, ALPI, ALPP, AMBRA1, ANAPC16, ANGEL2, ANGPT1, ANKH, ANKRD12, ANKRD16, ANKRD36B, ANKRD40, ANKRD42, ANKRD45, ANKRD60, ANKRD62, ANKS4B, AOPEP, AP1S3, AP3M1, AP5B1, APEX1, APOBEC3A, APOBEC3D, APOBEC3F, APOL1, APOL6, APPL1, AQP6, ARAP1, ARGFX, ARHGAP1, ARHGAP11A, ARHGAP25, ARHGAP26, ARHGEF39, ARL10, ARL16, ARL17A, ARMC10, ARPP19, ARSD, AS3MT, ASB6, ASB8, ATCAY, ATF6, ATF7IP, ATG10, ATG12, ATG14, ATL2, ATL3, ATM, ATP1B4, ATP5MF-PTCD1, ATP5PB, ATP6V0A2, ATP6V1A, ATP8B1, ATP8B2, ATXN3, B3GNT6, BACE2, BACH2, BCDIN3D, BCL2L15, BCLAF3, BHMT2, BIVM, BLOC1S2, BLOC1S6, BMAL2, BMP7, BMP8A, BMPR2, BNC1, BNIP1, BNIP2, BNIPL, BORCS7, BPNT1, BRCA1, BRCA2, BRDT, BRIP1, BROX, BTN3A2, C11orf58, C12orf43, C14orf119, C15orf40, C17orf75, C19orf12, C1GALT1, C1QTNF6, C1RL, C1orf174, C1orf210, C2orf15, C3orf62, C3orf70, C8orf44-SGK3, C9orf85, CA5B, CABP4, CACNG8, CACUL1, CALN1, CAMK1D, CASP10, CASP2, CASP6, CASTOR2, CAV2, CBR1, CBX5, CC2D1B, CC2D2A, CCAR1, CCBE1, CCDC122, CCDC142, CCDC157, CCDC170, CCDC32, CCDC92, CCL22, CCL28, CCL5, CD109, CD300LG, CD68, CD70, CD82, CD84, CD96, CD99, CDH1, CDH6, CDHR3, CDK14, CDK4, CDRT15L2, CEACAM5, CEBPZOS, CELF1, CEP104, CEP126, CEP20, CEP295, CEP41, CEP43, CEP97, CES2, CFAP263, CFLAR, CHMP1B, CHMP3, CHP1, CHRNA5, CHRNA9, CHRNB1, CHST5, CHST6, CHURC1, CIAO1, CLCC1, CLDN19, CLEC7A, CLN8, CLPX, CLSPN, CMBL, CNBD2, CNNM1, CNNM3, CNOT2, CNTN4, COA7, COA8, COQ10B, CORO2A, COX18, COXFA4, CPM, CPPED1, CPS1, CPT1A, CR1, CREB1, CREBRF, CRK, CRLF3, CRPPA, CRX, CSF2RA, CTF1, CTNS, CTSB, CTSC, CWC25, CWF19L1, CXADR, CXorf38, CYB5D2, CYB5R3, CYBC1, CYCS, CYP20A1, CYP27C1, CYP4V2, CYP51A1, DAG1, DAND5, DAPP1, DBT, DCAF10, DCAF16, DCLRE1C, DCUN1D2, DDX51, DEGS1, DENND6A, DENR, DESI1, DFFA, DFFB, DGKB, DGKH, DHODH, DHRS9, DHTKD1, DHX33, DIP2A, DIPK2B, DIS3, DISC1, DIXDC1, DMBX1, DMC1, DNAAF10, DNAJC21, DNAJC22, DNAL1, DNASE1, DNPEP, DOP1B, DPH5, DPH7, DPP9, DPY19L4, DPYSL5, DRC8, DSC3, DSEL, DSG2, DSG3, DSTYK, DTD2, DTWD2, DTX3L, DTYMK, DUSP16, DUSP18, DUSP19, DUXA, DVL3, DZANK1, E2F2, ECE1, ECT2, EEF2K, EFCAB11, EFR3B, EIF2AK2, EIF2S3, EIF3I, EIF4E, ELAPOR1, ELMOD1, ELOC, EMC1, EMP2, ENAH, ENOSF1, ENTPD4, EPB41L4A, EPCIP, EPGN, EPHA10, EPHX1, EPPIN, ERCC1, ERCC6L2, ERLIN2, ERVV-1, ESYT2, EXD1, EXPH5, EYA3, F11R, F2R, F2RL2, FAAP20, FADS1, FAM114A1, FAM117B, FAM161A, FAM163A, FAM168B, FAM227A, FAM229B, FAM234B, FAM90A1, FANCD2, FANCF, FASTKD2, FAXC, FBLIM1, FBXL13, FBXL18, FBXL20, FBXO30, FBXO36, FBXO6, FBXW2, FECH, FER, FEZ1, FFAR4, FGFR1, FGFR2, FHIT, FITM2, FKBP14, FKBP5, FLCN, FLG2, FLT1, FMC1, FOSL2, FOXJ3, FOXK1, FOXO3, FRMD8, FRRS1, FRRS1L, FUT1, FUT2, FUT6, FUT9, FXN, FZD3, GALM, GALNT15, GALNT4, GAPVD1, GARIN1A, GARRE1, GAS2L3, GATAD1, GATD1, GBP4, GCAT, GCLM, GDPD1, GEMIN8, GEN1, GFI1B, GFOD2, GFPT1, GGA2, GGPS1, GGT6, GIMAP1, GINS4, GJC1, GK5, GLB1L, GLB1L3, GLG1, GLTP, GMCL1, GNAL, GNB4, GNE, GNG4, GNL3L, GNPNAT1, GNS, GOLGA2, GOLGA3, GOLGA6L1, GOLGA6L6, GOLM2, GP2, GPATCH11, GPI, GPR155, GPR161, GPR37L1, GPR65, GPR82, GPR83, GPSM2, GRB2, GREB1, GRK3, GRM6, GRTP1, GSDMA, GSG1, GSTM3, GTF2H2, GTF2H3, GTPBP10, GUCA1B, HACD2, HAUS2, HCAR1, HDAC2, HDGFL3, HEATR5A, HECA, HELZ2, HERC4, HERPUD2, HES2, HIBADH, HIF3A, HILPDA, HIP1, HJURP, HLA-E, HLCS, HMGB1, HNRNPD, HOGA1, HOOK3, HPS5, HSD17B13, HSD17B7, HSPE1-MOB4, HTRA4, HYCC2, IBA57, ICA1L, ICMT, ID2, IDO1, IDS, IFI44L, IFNAR1, IFNLR1, IFT22, IFT38, IFT54, IGF2R, IKBIP, IKZF3, IL10RB, IL13RA1, IL17RA, IL17RD, IL1R1, IL23R, IL34, IL6R, INAVA, ING5, INIP, INMT, INPP5B, IPO9, IQCC, IRAK3, IREB2, IRF1, IRGQ, ISG20L2, ITCH, ITGA2, ITGAL, ITGB8, ITIH5, ITPK1, IVD, JAK3, JMJD6, KATNAL1, KBTBD12, KCMF1, KCNA7, KCNB1, KCNE3, KCNE4, KCNJ5, KCNN3, KCNU1, KIAA0319L, KIAA0408, KIAA0513, KIAA0825, KIAA0930, KIAA1143, KIAA1191, KIAA1210, KIAA1614, KIF13A, KIF18B, KIF1B, KIF3A, KIN, KLB, KLHL11, KLHL28, KLHL30, KLHL6, KNG1, KPNA4, KPNA6, KRABD2, KREMEN1, L1TD1, L2HGDH, LAIR1, LAMB4, LARS1, LAT, LCTL, LDLR, LEPROT, LIAS, LILRB1, LILRB3, LIMS1, LIN28A, LIX1, LIX1L, LLGL1, LMNTD1, LNX2, LPCAT3, LPIN1, LPIN2, LPP, LRG1, LRP10, LRP2BP, LRPAP1, LRRC2, LRRC25, LRRC27, LRRC28, LRRC57, LRRC58, LRRFIP1, LRRK1, LRRN4CL, LRTOMT, LSG1, LSM11, LURAP1, LY75, LYRM2, LYRM7, LYZ, MAGEA2B, MALL, MALRD1, MANEAL, MANSC1, MAP3K13, MAP3K20, MAP3K9, MAP7D3, MAP9, MAPK13, MAPK1IP1L, MAPKBP1, MARVELD3, MAVS, MBOAT1, MBOAT2, MBP, MC1R, MCF2L2, MCTS1, MCUR1, MDM2, MDM4, MEAF6, MED15, MED18, MED29, MEF2C, METTL16, METTL2A, METTL2B, METTL6, METTL8, MFAP5, MFSD11, MGAT4A, MGAT5B, MGST3, MIDEAS, MIGA1, MILR1, MISO1, MLXIP, MOB4, MOCS3, MOG, MORN4, MPC2, MPHOSPH8, MPI, MPIG6B, MPL, MPRIP, MPV17L2, MPZL3, MREG, MRI1, MRPL30, MRPL42, MRPL44, MRPL57, MRPS10, MRPS16, MRTO4, MS4A2, MSH3, MTCL2, MTCL3, MTDH, MTF1, MTFMT, MTMR9, MTX1, MTX3, MUC1, MYEF2, MYLK3, MYO3B, MYO5A, MYO5C, MYOZ3, NAA16, NAA40, NANOS1, NARS1, NATD1, NCAPD2, NCBP3, NCMAP, NCOA7, NDRG3, NDUFAF7, NDUFV3, NEDD4L, NEK2, NEUROG2, NFX1, NFYB, NINJ2, NIP7, NIPAL3, NKD1, NKIRAS2, NLN, NLRC3, NLRP12, NMD3, NME6, NMNAT1, NMT2, NOL9, NOM1, NOS3, NPHS1, NQO1, NR4A1, NR6A1, NRIP3, NRSN2, NRXN3, NSUN4, NT5DC3, NUAK2, NUBP2, NUBPL, NUDC, NUDT14, NUP107, NUP58, NUP62, NWD1, NXN, NXPE3, NYAP2, ODAD1, ODAPH, OGDH, OGFOD1, OGFRL1, OLFML2A, OPA3, OPRM1, OR7D2, ORAI2, ORC4, ORC6, OSGEP, OSMR, OTUD3, OTULIN, OTULINL, P2RX7, P3H4, PABIR3, PACS2, PAFAH1B2, PAFAH2, PAK3, PANK1, PANK2, PAPOLG, PARD6G, PATJ, PCBD2, PCDH11Y, PCDHA9, PCDHB9, PCGF5, PCLAF, PCSK5, PCYOX1, PCYT1B, PDCD6IP, PDCD7, PDE12, PDE4C, PDE6A, PDE7A, PDLIM5, PDP2, PDPR, PDSS2, PDZD7, PDZD8, PEAK1, PEAK3, PECR, PER2, PEX11A, PEX13, PEX5L, PFAS, PGAM5, PGCKA1, PGM2L1, PGPEP1, PHACTR4, PHAX, PHC2, PHC3, PHF20, PHKG1, PHKG2, PHLDA3, PIAS2, PIGR, PIGW, PIK3C2A, PIK3C2B, PIK3CD, PIP4P1, PIWIL2, PKP2, PLCXD1, PLEKHA2, PLEKHA5, PLEKHB2, PLEKHG2, PLEKHH2, PLIN3, PM20D2, PNMA2, PNMA8A, PNO1, PNPLA3, PNPT1, POC1B-GALNT4, POGLUT3, POLA2, POLH, POLI, POLK, POLR1E, POPDC1, POU2F1, POU5F1, PPEF2, PPFIBP1, PPIL6, PPM1K, PPM1L, PPP1R3B, PPP2R1B, PPP6R3, PRELP, PRKCI, PRKN, PRKX, PRMT7, PRND, PRR11, PRR5, PRRG4, PSMB2, PSTPIP2, PTAFR, PTCD1, PTCHD4, PTGIS, PTGR2, PTK6, PTPRB, PXMP4, PYCR3, PYGO1, QPCTL, QRFPR, RAB11FIP1, RAB11FIP4, RAB15, RAB21, RAB22A, RAB33B, RAB37, RAB3B, RAB3D, RAB4A, RABGAP1L, RABL3, RAD1, RAET1E, RANBP3L, RARS2, RASSF2, RASSF8, RBBP4, RBBP5, RBM3, RBM34, RBM43, RBM7, RBMS2, RBSN, RDH10, RDM1, REEP5, RETREG2, RETREG3, RFC2, RFT1, RFWD3, RHOF, RIOK3, RIPPLY3, RLIM, RNF103-CHMP3, RNF125, RNF14, RNF141, RNF157, RNF180, RNF222, RNF24, RNF41, RP2, RPL17, RPL17-C18orf32, RPL36A, RPL7L1, RPP14, RPP30, RPS6KA3, RRP15, RRP7A, RSKR, RSPH3, RTBDN, RTCA, RTN4IP1, RUBCN, RUFY3, RUNDC1, S1PR2, SACK1B, SACK1H, SALL4, SAMD8, SAR1B, SARM1, SASH1, SBNO1, SCAF11, SCAI, SCAMP1, SCARF1, SCN11A, SCNM1, SDE2, SEC14L1, SEC23IP, SEC62, SEC63, SELENON, SEMA3E, SEMA4F, SENP5, SERF1A, SERF1B, SERINC5, SF3B3, SFXN1, SFXN2, SGCB, SGK3, SGPP2, SGSM1, SGTB, SH2D3A, SH3BP2, SH3GL3, SHPK, SHROOM1, SHROOM4, SIGLEC10, SIGLEC6, SIRPB2, SIRT5, SIX4, SKA1, SKAP2, SKIDA1, SKP2, SLAMF7, SLC12A6, SLC12A8, SLC14A2, SLC15A1, SLC15A2, SLC16A4, SLC1A2, SLC24A1, SLC25A15, SLC25A25, SLC25A32, SLC25A37, SLC25A43, SLC25A45, SLC25A47, SLC28A2, SLC2A4, SLC2A6, SLC30A4, SLC30A5, SLC30A6, SLC30A7, SLC30A8, SLC31A1, SLC35E1, SLC35E2B, SLC35E3, SLC35F1, SLC35F5, SLC38A7, SLC43A2, SLC44A1, SLC44A4, SLC4A1, SLC4A8, SLC50A1, SLC52A1, SLC5A5, SLC6A11, SLC6A4, SLC7A11, SLC7A14, SLC9A7, SLU7, SMAD2, SMAD4, SMAD9, SMCR8, SMG1, SMIM11, SMIM12, SMIM14, SMIM17, SMU1, SMYD4, SNIP1, SNRPD3, SNTB2, SNTN, SNX22, SOD2, SOX12, SOX7, SP4, SPACA9, SPAG9, SPATA13, SPC24, SPCS3, SPIB, SPIRE2, SPN, SPNS1, SPRED1, SPRED3, SPRING1, SPTLC1, SPTSSA, SRD5A3, SRGAP1, SRGAP2C, SRP19, SRSF1, SRSF12, SRSF8, SS18, SSBP2, SSH1, SSR1, SSR3, ST6GAL2, ST8SIA4, STAT3, STEAP2, STEAP4, STEEP1, STK4, STMN1, STON2, STRIP2, STX3, STYX, SUGP2, SULT2A1, SV2C, SVOP, SWSAP1, SYAP1, SYDE2, SYNE3, SYNJ2BP, SYNPO2, SYNPO2L, SYNRG, SYT15, TADA2B, TADA3, TAF8, TANGO2, TAPBP, TARS2, TATDN3, TBC1D15, TBC1D20, TBC1D24, TBCCD1, TBXA2R, TCAF2, TCEANC2, TCF25, TCF7, TCTA, TECPR1, TEP1, TERF1, TERF2, TFAM, TFDP2, TGFBRAP1, THAP5, THBS3, THEM4, TIMM50, TKTL1, TLCD2, TLCD4, TLCD5, TLR7, TM7SF3, TMBIM4, TMC5, TMC7, TMED10, TMED4, TMEM106A, TMEM127, TMEM130, TMEM168, TMEM169, TMEM170A, TMEM170B, TMEM192, TMEM209, TMEM236, TMEM239, TMEM252, TMEM267, TMEM41A, TMEM41B, TMEM59, TMEM68, TMOD3, TNFAIP8L2-SCNM1, TNFRSF10B, TNFRSF9, TNFSF14, TNFSF15, TNS4, TONSL, TOP3A, TOR1AIP2, TOX4, TPM3, TPMT, TRAF3IP2, TRAF5, TRAM2, TRAPPC2, TRIM58, TRIM66, TRIM7, TRIOBP, TRIP11, TRIP13, TRMT9B, TRPM7, TRPV1, TSLIG2, TSPYL1, TSR1, TSR2, TSTD3P, TTC17, TTC28, TTC39C, TTF1, TTPAL, TUBB3, TUBD1, TUBGCP4, TULP4, TVP23A, TVP23C, TVP23C-CDRT4, TXNDC15, UACA, UAP1L1, UBE2G2, UBIAD1, UBN2, UBOX5, UGDH, UGGT1, ULBP3, UNKL, UPK3BL1, USF3, USP33, USP45, USP49, USP9X, UTP11, UTP23, UTY, VDR, VENTX, VHL, VIPR2, VKORC1L1, VPS26C, VPS33A, VPS41, VPS4B, VPS53, VSIG1, VSTM1, VSTM4, WAC, WARS1, WASF2, WDR31, WDR45, WDR5B, WDR82, WDR91, WNT7B, WSB1, XAF1, XIAP, XKR5, XPNPEP3, XPR1, XTBD1, YES1, YPEL1, ZBED1, ZBP1, ZBTB24, ZBTB3, ZBTB43, ZBTB8A, ZBTB8B, ZC3H12D, ZC3HAV1, ZCCHC4, ZCCHC8, ZDHHC15, ZDHHC20, ZDHHC3, ZFP14, ZFP30, ZFP82, ZG16, ZHX3, ZIM3, ZKSCAN1, ZKSCAN3, ZMAT3, ZMYM5, ZNF101, ZNF114, ZNF124, ZNF154, ZNF174, ZNF234, ZNF250, ZNF260, ZNF264, ZNF276, ZNF277, ZNF280C, ZNF286A, ZNF329, ZNF331, ZNF34, ZNF346, ZNF347, ZNF362, ZNF37A, ZNF394, ZNF426, ZNF429, ZNF430, ZNF432, ZNF454, ZNF468, ZNF480, ZNF483, ZNF490, ZNF491, ZNF492, ZNF500, ZNF506, ZNF514, ZNF519, ZNF527, ZNF543, ZNF546, ZNF549, ZNF550, ZNF554, ZNF555, ZNF557, ZNF561, ZNF563, ZNF570, ZNF582, ZNF583, ZNF587, ZNF587B, ZNF595, ZNF608, ZNF619, ZNF620, ZNF621, ZNF655, ZNF662, ZNF665, ZNF669, ZNF696, ZNF699, ZNF708, ZNF713, ZNF714, ZNF716, ZNF721, ZNF737, ZNF749, ZNF766, ZNF780B, ZNF785, ZNF793, ZNF805, ZNF814, ZNF83, ZNF841, ZNF850, ZNF865, ZNF91, ZNFX1, ZNHIT3, ZP2, ZRANB3, ZSCAN22, ZSCAN29, ZSWIM1, ZYG11A, ZYG11B

Column: DataSheet2.XLSX-target_genes_for_lncRNAs-X_1
Caption: Click here for additional data file
Genes (1840): A2ML1, AAK1, AARD, AARS2, ABCA13, ABCB5, ABCF2, ABHD15, ABHD18, ABHD2, ABI2, ABL2, ACACA, ACAD11, ACADSB, ACBD4, ACBD5, ACBD7, ACER3, ACKR2, ACOT13, ACOT9, ACOX1, ACSL6, ACTMAP, ACTR1B, ACYP2, ADA2, ADAMTS17, ADAMTS4, ADAT1, ADI1, ADNP, ADRA1A, AFAP1L1, AFG2A, AFMID, AGMAT, AGMO, AGO4, AHR, AICDA, AIFM1, AIPL1, AIRE, AIRIM, AK3, AKAP5, AKIP1, AKIRIN1, AKR1B10, AKT2, ALDH1L2, ALDH3B1, ALDH5A1, ALDH6A1, ALDH8A1, ALG1, ALG10B, ALKBH4, ALPP, AMBRA1, AMER2, AMZ1, ANAPC16, ANGPT1, ANGPT2, ANKH, ANKLE1, ANKRD12, ANKRD16, ANKRD22, ANKRD36B, ANKRD40, ANKRD45, ANKRD62, AOPEP, AP1S3, AP3M1, AP3S2, AP4E1, AP4S1, AP5B1, APBB2, APOBEC3A, APOBEC3D, APOBEC3F, APOBEC3H, APOC4, APOL1, APOLD1, APPL1, AQP6, ARFIP2, ARGFX, ARHGAP1, ARHGAP11A, ARHGAP24, ARHGAP26, ARHGAP31, ARHGAP45, ARHGEF35, ARHGEF39, ARHGEF5, ARHGEF6, ARIH2, ARL10, ARL16, ARL17A, ARMC9, ARMH3, ARPIN, ARPIN-AP3S2, ARPP19, ARSD, ARSK, AS3MT, ASB11, ASB15, ASB8, ASMT, ASTN2, ATAD3C, ATAD5, ATCAY, ATF6, ATF7IP, ATL3, ATM, ATP13A4, ATP1A2, ATP1B3, ATP2C1, ATP5MF-PTCD1, ATP5PB, ATP6V0A2, ATP6V0D2, ATP6V1A, ATP7A, ATXN3, ATXN7, B3GNT6, BACE2, BAG1, BBIP1, BCAS1, BCAS3, BCDIN3D, BCKDHB, BCL2, BCL2L15, BCLAF3, BEND2, BHLHE40, BHMT2, BLOC1S2, BLOC1S6, BLTP3A, BLZF1, BMAL2, BMP7, BNIP2, BNIPL, BOLL, BORCS5, BORCS7, BPNT1, BRCA1, BRDT, BRIP1, BROX, BRWD3, C11orf58, C12orf43, C14orf119, C14orf132, C15orf40, C16orf46, C17orf75, C1QTNF2, C1orf210, C2, C21orf58, C3orf62, C5AR1, C5AR2, C5orf24, C5orf63, C6orf132, C6orf89, C8orf44-SGK3, C9orf78, C9orf85, CA5B, CABP4, CACNB2, CACNG3, CACNG8, CAGE1, CALHM5, CALN1, CALU, CAMK1D, CAMK2G, CAMK4, CAMLG, CAMTA1, CAPN2, CASP14, CASP2, CASP6, CASP8, CASTOR2, CATSPERG, CAV2, CAVIN1, CAVIN4, CBFA2T2, CBL, CBX5, CC2D1B, CC2D2A, CCAR1, CCBE1, CCDC120, CCDC122, CCDC125, CCDC142, CCDC157, CCDC180, CCDC186, CCDC198, CCDC30, CCDC43, CCDC57, CCDC69, CCDC8, CCDC93, CCL3L3, CCL5, CCNDBP1, CCR6, CD209, CD36, CD38, CD68, CD82, CD84, CD8A, CD96, CD99, CDC40, CDC5L, CDCP1, CDH23, CDH7, CDHR3, CDK19, CDKL1, CEACAM5, CEBPZOS, CENPN, CEP104, CEP126, CEP170, CEP19, CEP20, CEP41, CEP68, CEP97, CERK, CES2, CFAP20DC, CFAP300, CFAP418, CFAP97, CFLAR, CGNL1, CHDH, CHM, CHMP1B, CHP1, CHRNA5, CHRNB1, CHST5, CHST6, CIAO1, CILK1, CLCC1, CLCN5, CLDN16, CLDN18, CLDN19, CLEC7A, CLN8, CLPX, CLSPN, CLUL1, CMBL, CMKLR2, CNBD2, CNBP, CNEP1R1, CNNM1, CNNM3, CNTN4, COA7, COA8, COMMD2, COPA, CORIN, CORO2A, COX16, COX18, COX19, COX6B2, CPA4, CPM, CPPED1, CPSF2, CPT1A, CPT2, CR1, CRCP, CREB3L1, CRIM1, CRIPT, CRK, CRPPA, CRTAM, CRTAP, CRX, CSAD, CSF2RA, CSNK1G1, CTAGE4, CTAGE8, CTC1, CTHRC1, CTNS, CTSB, CTSC, CWC25, CWF19L1, CXADR, CXCL16, CXorf38, CYB561D1, CYB5D2, CYB5R3, CYBC1, CYCS, CYP20A1, CYP27C1, CYP2W1, CYP4V2, CYP51A1, CYRIB, DAG1, DAND5, DAPP1, DBF4, DBT, DCAF10, DCAF16, DCAF7, DCDC1, DCP1A, DCP2, DCTN5, DCUN1D2, DDHD1, DDOST, DDX51, DDX52, DENND2A, DENND6A, DEPDC4, DESI1, DFFA, DGKE, DGKH, DHRS4, DHTKD1, DHX33, DHX40, DIPK2B, DIS3, DIS3L, DIS3L2, DMAC2L, DMBX1, DMC1, DMXL2, DNAAF10, DNAAF11, DNAJB7, DNAJC14, DNAJC16, DNAJC18, DNAJC21, DNAJC22, DNAL1, DNASE1, DNASE2, DNM1L, DNPEP, DOP1B, DPM1, DPP8, DPP9, DPY19L4, DPYSL4, DPYSL5, DRC8, DSC1, DSC3, DSEL, DSG2, DSG3, DSTYK, DTD2, DTWD2, DTX3L, DUSP18, DUSP19, DUXA, DZIP1, EAF1, ECE1, ECT2, EEF1AKMT3, EEF2K, EFCAB11, EIF2S3, EIF4E, EIF5A2, ELAPOR1, ELK4, ELMOD1, ELOC, ELP4, EMC1, EMC2, EMC9, EMG1, EMP2, ENAH, ENOSF1, ENOX2, ENPP1, ENTPD4, EPB41, EPB41L4A, EPCIP, EPGN, EPS15, ERAP2, ERBB3, ERCC6L2, ERLIN2, ERN2, ERO1A, ERV3-1-ZNF117, ERVV-1, ESR2, ESRP2, ESYT2, EVI5, EXOC5, EXOSC6, EXPH5, F11R, F2R, F2RL1, F2RL3, FAABTP, FAAP20, FAAP24, FAM114A1, FAM117B, FAM161A, FAM168B, FAM177A1, FAM217B, FAM227A, FAM234B, FAM9B, FANCF, FAT3, FBLIM1, FBXL18, FBXL20, FBXL22, FBXO27, FBXO45, FBXO48, FBXO6, FBXW2, FCAR, FCF1, FCN1, FGB, FGD4, FGD6, FGF5, FGFR1, FGFR2, FGL2, FHIT, FIGNL1, FITM1, FITM2, FKBP14, FLCN, FLG2, FLT1, FLVCR1, FMC1, FMN1, FMO2, FOXK1, FOXRED2, FRG1, FRMD4B, FRRS1, FRRS1L, FSCB, FSD2, FSIP2, FUCA2, FUS, FUT1, FUT2, FUT6, FXN, FYRD1, FZD3, FZD4, GABPB2, GABRR2, GALM, GALNT5, GALNT6, GANAB, GAPVD1, GARRE1, GAS2L3, GAS7, GATAD1, GATAD2A, GATC, GATD1, GBP4, GBP5, GBP6, GCAT, GCLM, GCM1, GCM2, GCSH, GDF5, GDI2, GDPD1, GEMIN8, GEN1, GFOD2, GFPT1, GFRAL, GGA2, GGPS1, GGT6, GHR, GJC1, GK, GK5, GLB1L3, GLG1, GLTP, GLUL, GM2A, GMEB1, GNAL, GNB4, GNE, GNG4, GNL3L, GNPNAT1, GOLGA2, GOLGA3, GOLGA6L1, GOLGA6L6, GOLGA8M, GP5, GP6, GPAT4, GPI, GPR12, GPR155, GPR161, GPR37L1, GPR82, GPR83, GPRC5D, GPSM2, GPX8, GRB2, GREB1, GRM6, GRM7, GRTP1, GSDMA, GSDMC, GSTCD, GSTM3, GTF2H2C, GTF2H3, GTF2H5, GTPBP10, GUCA1B, H6PD, HACD2, HAUS2, HCAR1, HCN1, HDAC4, HDAC9, HEATR5A, HEBP1, HECW2, HELZ, HELZ2, HERPUD2, HES2, HHIPL1, HIF1A, HIF3A, HINT3, HLA-E, HM13, HMGA2, HMGB1, HNRNPU, HOGA1, HOOK3, HP1BP3, HPSE, HRH4, HSPA5, HSPE1-MOB4, HTR1A, HTR3B, HUNK, HYCC2, HYKK, HYLS1, IAPP, IBA57, ICA1L, ICMT, IDO1, IDS, IFIT3, IFNAR1, IFNAR2, IFNLR1, IFT22, IFT38, IFT54, IFT56, IFT70A, IGF2R, IKBIP, IKBKG, IKZF3, IL10, IL10RB, IL11, IL12RB1, IL13, IL13RA1, IL17RA, IL17RD, IL23R, IL2RA, IL6R, ILDR1, IMPA1, IMPG2, ING5, INIP, INKA2, INMT, INO80, INPP5A, INSYN1, INTS2, IPO9, IRAK2, IRAK3, IRAK4, IREB2, IRF1, IRGQ, ISG20L2, ISL1, ISY1, ITGA8, ITGB8, ITIH5, ITPRIPL2, IVD, IWS1, IYD, JAK3, JAKMIP3, JHY, JMJD6, JOSD1, KANK4, KBTBD12, KBTBD6, KCMF1, KCNA7, KCNE3, KCNE4, KCNG1, KCNG4, KCNJ5, KCNK6, KCNMB4, KCNN2, KCNN3, KCTD20, KCTD21, KDSR, KIAA0319L, KIAA0408, KIAA0513, KIAA0825, KIAA1191, KIAA1210, KIF14, KIF18B, KIF1B, KIF1C, KIF3A, KIF3B, KIF6, KIN, KLB, KLF8, KLHL11, KLHL24, KLHL28, KLHL5, KLHL6, KLHL8, KLK10, KLK12, KLK13, KLLN, KLRD1, KPNA4, KPNA6, KPNB1, KRABD4, KREMEN1, L1TD1, L2HGDH, LACTB, LAIR1, LAMA4, LAMB4, LAMP2, LARS1, LCTL, LDAF1, LDB3, LDLR, LEPROT, LILRB3, LIMD1, LIMS1, LIN52, LIN54, LIN7C, LIPT2, LIX1L, LLGL1, LLPH, LMCD1, LMTK2, LMX1B, LNX2, LONP2, LONRF2, LPIN1, LPIN3, LPP, LRAT, LRG1, LRP10, LRP2BP, LRPAP1, LRRC2, LRRC27, LRRC28, LRRC37B, LRRC57, LRRC58, LRRC74B, LRRC8E, LRRK1, LRRN4CL, LRTOMT, LSM11, LTAP1, LY75, LYRM2, LYRM7, LYZ, LZIC, MACC1, MAGEB10, MAGT1, MAK, MALL, MANEAL, MANSC1, MAP1LC3C, MAP2K6, MAP3K13, MAP3K15, MAP3K20, MAP3K9, MAP4, MAP7D3, MAPDA, MAPK13, MARVELD3, MASTL, MAVS, MBOAT1, MBOAT2, MCC, MCCC2, MCF2L2, MCFD2, MCM4, MCMDC2, MCTS1, MDFIC, MDM2, MDM4, MDN1, ME2, MEAF6, MEAK7, MECR, MED18, MED29, MED6, MEF2C, MEFV, MEGF8, MEGF9, MEIOC, MESD, MET, METRN, METTL15, METTL16, METTL2A, METTL2B, METTL6, METTL8, MFAP5, MFSD11, MFSD2B, MGAT4A, MGMT, MICAL3, MICB, MICOS10, MIGA1, MIMS2, MINDY2, MISO1, MIXL1, MKLN1, MKRN2OS, MLANA, MLLT6, MLXIP, MMACHC, MMS22L, MOB3A, MOB4, MOCS3, MOG, MORN4, MPC2, MPHOSPH8, MPI, MPIG6B, MPP7, MPPE1, MPPED2, MPRIP, MPZL3, MR1, MRAP2, MRAS, MREG, MRI1, MRO, MRPL30, MRPL40, MRPL44, MRPL52, MRPL57, MRPS10, MRPS11, MRPS18B, MRPS30, MRTFB, MRTO4, MS4A10, MS4A2, MS4A7, MSH3, MSMO1, MSS51, MTAP, MTCL2, MTCL3, MTDH, MTF1, MTFMT, MTMR9, MTNR1B, MTPAP, MTPN, MTR, MTRFR, MTX1, MTX3, MUC1, MYBPC1, MYH3, MYLK3, MYO18B, MYO1C, MYO3B, MYO5A, N4BP2, NAA16, NAA40, NAIP, NANOGNB, NCAPG2, NCBP1, NCMAP, NCOA7, NDRG3, NDUFA11, NEIL2, NEK2, NEK8, NEURL3, NF2, NFAT5, NFATC3, NHLRC2, NICN1, NIP7, NIPAL2, NIT1, NKIRAS2, NKTR, NLN, NLRC3, NLRP12, NLRP8, NME6, NMNAT1, NMT2, NOCT, NOL12, NOL9, NOM1, NOP14, NOS1, NOSIP, NPHS1, NPTXR, NQO1, NR4A1, NR6A1, NRIP3, NRP2, NSD3, NSUN4, NT5C2, NT5DC3, NUAK2, NUDC, NUDCD2, NUDT14, NUDT19, NUGGC, NUMBL, NUP107, NUP43, NUP58, NWD1, NXN, NXPE3, NYAP2, OBSCN, OCLN, ODAPH, ODF2L, OGDH, OGFOD1, OGFOD3, OGFRL1, OLAH, OLFML2A, OPA3, OPHN1, OPRK1, OPRM1, OPTN, OR2A42, OR2A7, OR7D2, ORAI2, ORC6, OSMR, OTUD6A, P2RX7, P2RY2, P3H4, P4HTM, PABIR3, PACS2, PAFAH1B2, PAICS, PAK3, PAMR1, PANK1, PANK2, PAPOLA, PAPOLG, PAQR7, PARD6G, PARP1, PARP14, PARP15, PATJ, PCBD2, PCDH11Y, PCGF5, PCM1, PCYOX1, PDAP1, PDE11A, PDE12, PDE4B, PDE4C, PDE6A, PDE7A, PDE7B, PDLIM5, PDSS2, PDXK, PDZD8, PEAK1, PEAK3, PER2, PEX1, PEX13, PEX2, PEX26, PEX5L, PFAS, PGAM5, PGCKA1, PGM2L1, PGPEP1, PHACTR4, PHAX, PHB2, PHC3, PHF11, PHF12, PHF20, PHF20L1, PHKG1, PHLDA1, PHYHD1, PIAS2, PIGR, PIGW, PIGX, PIK3C2A, PIK3C2B, PIK3CG, PIK3R2, PIKFYVE, PIPOX, PITPNC1, PIWIL2, PKIA, PKIB, PKNOX1, PKP2, PLAC8, PLCXD1, PLEKHA1, PLEKHB2, PLEKHG2, PLEKHH1, PLEKHM3, PLGLB1, PLGLB2, PLIN3, PLOD2, PMS2, PNISR, PNO1, PNPO, PNPT1, POFUT1, POGLUT3, POLD4, POLH, POLI, POLR1A, POLR2E, POM121, POPDC1, PORCN, POU2AF1, POU2F1, PPA2, PPARA, PPARD, PPEF2, PPFIBP1, PPID, PPIL6, PPM1B, PPM1D, PPM1K, PPM1L, PPP1R12B, PPP1R3B, PPP2R1B, PRELP, PRKAR2A, PRKN, PRKX, PRND, PRPF4, PRR11, PRR23A, PRRG4, PRXL2A, PSD4, PSMB2, PSMD6, PSME1, PSME2, PSPH, PSTPIP2, PTAFR, PTCD1, PTCHD4, PTGIS, PTGR2, PTK6, PTPN14, PTPN6, PURB, PXMP4, QPCTL, QPRT, QRSL1, QTGAL, RAB11A, RAB11FIP1, RAB11FIP4, RAB21, RAB22A, RAB27A, RAB29, RAB2B, RAB33B, RAB3B, RAB3IP, RAB42, RAB5B, RABGAP1L, RABL2A, RABL2B, RABL3, RAD1, RAD23B, RAD50, RAD51, RAD9B, RANBP3L, RAP1A, RAP2B, RARRES1, RASSF6, RASSF8, RAX2, RBBP4, RBM3, RBM34, RBM43, RBMS2, RBSN, RDH10, RDH13, RDM1, REG3A, REG3G, REL, RFC2, RFFL, RFLNB, RFPL1, RFPL2, RFPL3, RFT1, RHD, RHOF, RHOJ, RINL, RIOK3, RIPPLY3, RLIM, RNASE11, RNASE12, RNASEH1, RND2, RNF125, RNF14, RNF141, RNF149, RNF157, RNF170, RNF180, RNF207, RNF213, RNF216, RNF222, RNF24, RNF31, RNF41, RNF7, RNFT1, ROCK2, RPGRIP1L, RPH3AL, RPL15, RPL7L1, RPP14, RPS6KA3, RPS6KA5, RPS6KL1, RPUSD4, RRP15, RRP7A, RSKR, RSL1D1, RSPH3, RTCA, RUBCN, RUNDC1, RWDD2B, S100PBP, S1PR2, SACK1B, SALL4, SAMD5, SAMD8, SANBR, SAP30BP, SAR1B, SASH1, SAV1, SBNO1, SBSPON, SCAF11, SCAI, SCAMP1, SCARB2, SCARF1, SCIMP, SCN11A, SCN3B, SCNM1, SCUBE3, SDE2, SEC14L4, SEC14L5, SEC22A, SEC22C, SEC23IP, SEC24B, SEC62, SEC63, SELENOI, SELENON, SEMA3E, SEMA4F, SEMA6A, SENP5, SERF1A, SERF1B, SERINC1, SERINC3, SERPINB1, SERPINB10, SERPINB6, SERPINB9, SERPINE2, SFXN1, SFXN3, SGCB, SGK3, SGPP2, SGSM1, SGTB, SH2B1, SH3TC2, SHCBP1, SHE, SHISA9, SHROOM1, SHROOM4, SIGLEC6, SIL1, SIRAL1, SIRAL2, SIRT3, SIRT5, SIX4, SKA1, SKA2, SKP2, SLA2, SLAMF6, SLAMF7, SLC11A2, SLC12A2, SLC12A6, SLC14A2, SLC15A1, SLC16A12, SLC16A7, SLC17A5, SLC1A2, SLC24A4, SLC25A15, SLC25A32, SLC25A37, SLC25A45, SLC25A53, SLC26A2, SLC26A4, SLC28A2, SLC30A4, SLC30A6, SLC30A7, SLC31A1, SLC35A3, SLC35B4, SLC35D4, SLC35E1, SLC35E2B, SLC35E3, SLC35F1, SLC35F5, SLC35F6, SLC36A2, SLC38A7, SLC43A2, SLC44A1, SLC44A4, SLC4A1, SLC4A5, SLC4A8, SLC50A1, SLC52A1, SLC5A5, SLC60A1, SLC60A2, SLC66A1, SLC6A11, SLC6A20, SLC6A4, SLC9A4, SLC9A7, SLCO5A1, SLFN13, SLU7, SMAD2, SMAD4, SMAD5, SMAD9, SMG1, SMG9, SMIM11, SMIM14, SMIM17, SMU1, SMYD4, SNAP29, SNAPC1, SNIP1, SNRPD3, SNTB2, SNTN, SNX1, SNX2, SNX22, SNX27, SNX29, SNX9, SOD2, SOWAHC, SOX7, SP100, SP110, SPACA9, SPAG9, SPAST, SPATA13, SPATS2, SPC24, SPC25, SPDL1, SPECC1, SPIB, SPIRE2, SPN, SPPL3, SPRED1, SPRED2, SPRYD7, SPTLC1, SPTLC2, SPTY2D1, SREK1IP1, SRFBP1, SRGAP1, SRSF10, SRSF12, SRSF8, SS18, SSBP2, SSH1, SSR1, SSR3, SSTR2, ST3GAL1, ST3GAL2, ST3GAL6, ST6GAL2, ST8SIA1, ST8SIA4, ST8SIA6, STAC2, STAR, STAT2, STEEP1, STIL, STK17B, STK4, STMN1, STON2, STRIP2, STT3A, STX3, STYX, SUCLG2, SUGP2, SULT2A1, SUPT7L, SUV39H2, SVOP, SWAP70, SYAP1, SYCP2L, SYDE2, SYNJ2BP-COX16, SYNPO2, SYNPO2L, SYNRG, SYT13, TACC1, TADA2B, TADA3, TAF1A, TAF8, TANGO2, TAPBP, TARM1, TAT, TATDN3, TBC1D15, TBC1D20, TBC1D32, TBC1D3B, TBCCD1, TBXA2R, TCEANC2, TCF7, TCTA, TCTN2, TECPR1, TEP1, TERF1, TERF2, TES, TFDP2, TGFB1, TGFBRAP1, TGOLN2, THAP5, THAP6, THBS3, THEM4, THSD4, TIGAR, TIMM50, TIPE1, TIPE3, TIRAP, TLCD2, TLCD4, TLCD5, TLK2, TLR10, TLR7, TM7SF3, TMA16, TMBIM4, TMC7, TMED9, TMEM119, TMEM120B, TMEM130, TMEM156, TMEM168, TMEM17, TMEM170A, TMEM181, TMEM217, TMEM220, TMEM236, TMEM267, TMEM268, TMEM38A, TMEM41A, TMEM41B, TMEM50B, TMEM59, TMF1, TMOD2, TMOD3, TMPO, TMPRSS11B, TMT1A, TNFAIP8L2-SCNM1, TNFRSF10B, TNFRSF9, TNFSF14, TNFSF15, TONSL, TOP3A, TOR1AIP2, TP63, TPM3, TPM4, TPMT, TRAF3IP2, TRAF4, TRAPPC2, TRAPPC8, TRIM11, TRIM13, TRIM5, TRIM58, TRIM6, TRIM60, TRIM66, TRIM72, TRIOBP, TRIP11, TRMT2B, TRMT9B, TRPM1, TRPM6, TRPM7, TRPV1, TSG101, TSGA13, TSHZ2, TSNARE1, TSNAX, TSPAN14, TSPYL1, TSR1, TSTD3P, TTC21B, TTC24, TTC39C, TTPAL, TVP23C, TXNRD2, TYMS, UBE2D4, UBE2G2, UBIAD1, UBN2, UBXN2B, UBXN7, UEVLD, UGDH, UGGT1, ULBP3, UNC13A, UNKL, UPK1B, UQCC3, UQCC4, UQCRB, USF3, USP14, USP33, USP4, USP49, USP54, UTP14C, UTP20, UTP23, VHL, VIPR2, VKORC1L1, VMA21, VPS26C, VPS4B, VPS53, VSIG1, VSTM4, VWA2, WAC, WDR17, WDR31, WDR45, WDR53, WDR55, WDR5B, WDR73, WDR76, WDR82, WDR91, WIPF2, WIPF3, WNT7B, WNT9B, WWC1, XAF1, XIAP, XKR5, XKR9, XPNPEP3, XRCC2, YARS2, YBX1, YIPF5, YME1L1, YPEL1, ZBED1, ZBTB24, ZBTB3, ZBTB35, ZBTB43, ZBTB47, ZBTB8A, ZBTB8B, ZC3H12B, ZC3H12D, ZC3H6, ZC3HAV1, ZC3HAV1L, ZCCHC4, ZDHHC15, ZDHHC3, ZFAND5, ZFP14, ZFP30, ZFP42, ZFP82, ZFY, ZG16, ZHX3, ZKSCAN1, ZKSCAN7, ZMAT3, ZMYM5, ZMYM6, ZNF101, ZNF114, ZNF117, ZNF124, ZNF154, ZNF160, ZNF174, ZNF2, ZNF234, ZNF250, ZNF260, ZNF264, ZNF276, ZNF280C, ZNF286A, ZNF287, ZNF3, ZNF316, ZNF320, ZNF329, ZNF333, ZNF33B, ZNF34, ZNF346, ZNF347, ZNF366, ZNF394, ZNF396, ZNF410, ZNF417, ZNF426, ZNF429, ZNF43, ZNF430, ZNF431, ZNF432, ZNF440, ZNF445, ZNF454, ZNF461, ZNF473, ZNF483, ZNF490, ZNF491, ZNF493, ZNF496, ZNF500, ZNF517, ZNF527, ZNF528, ZNF529, ZNF530, ZNF543, ZNF544, ZNF546, ZNF548, ZNF549, ZNF551, ZNF554, ZNF555, ZNF556, ZNF558, ZNF561, ZNF562, ZNF563, ZNF566, ZNF570, ZNF587, ZNF595, ZNF619, ZNF620, ZNF626, ZNF652, ZNF655, ZNF662, ZNF665, ZNF667, ZNF669, ZNF677, ZNF681, ZNF687, ZNF696, ZNF701, ZNF705D, ZNF709, ZNF713, ZNF714, ZNF716, ZNF718, ZNF737, ZNF747, ZNF763, ZNF765, ZNF766, ZNF772, ZNF773, ZNF780B, ZNF785, ZNF791, ZNF793, ZNF80, ZNF805, ZNF814, ZNF816-ZNF321P, ZNF84, ZNF850, ZNF865, ZNF99, ZNFX1, ZNHIT3, ZNRF3, ZPBP2, ZRANB2, ZSCAN2, ZSCAN22, ZSCAN29, ZSCAN5A, ZSWIM1, ZYG11A, ZYG11B
